Paper: PMC9588296
Gene lists read by software from the paper's tables and supplementary files (Rummagene). Names were converted to human gene symbols, whatever the organism studied; row order is not kept.

Column: ccid-15-2221.nxml--Biomarker
Caption: biological functions relevant to multiple cellular activities and skin homeostasis based on published data (**Table 2**)  Gene Function Relevant to Cellular Homeostasis and Skin HealthACSS2ADAM17ADAMTS20AHRAQP3ARASIPATRNBNC2BRCA1COL1A2CYP2C19DCTDDB1EDAFCN1FLGGATA3HERC2HLAHMG20BICAM1IL-10IRF4ITGAEKITLGMC1RMFSD12MITFMMP1OCA2SLC24A5SOD2TCHHTLR6TNFTYRP1
Genes (36): FCN1, OCA2, ASIP, DDB1, UBC, HERC2, AQP3, ACSS2, BNC2, KITLG, TLR6, MC1R, DCT, SLC24A5, BRCA1, TNF, AR, ADAM17, MMP1, ATRN, IL10, ADAMTS20, AHR, ICAM1, COL1A2, FLG, TCHH, EDA, MITF, TYRP1, IRF4, CYP2C19, ITGAE, SOD2, GATA3, MFSD12

Column: ccid-15-2221.nxml--Gene
Genes (36): COL1A2, EDA, FCN1, MMP1, AR, ASIP, AQP3, AHR, IL10, ITGAE, MITF, ACSS2, OCA2, MFSD12, IRF4, MC1R, HERC2, CYP2C19, SLC24A5, GATA3, ADAM17, DCT, ATRN, ADAMTS20, ICAM1, KITLG, HMG20B, TNF, SOD2, TYRP1, BRCA1, BNC2, FLG, TLR6, DDB1, TCHH
